Source: Rummagene, which extracts columns of genes from supplementary tables. Genes are given as human symbols even where the study used another organism, and not in the table's order.

Genes (8): CCL2, CXCL10, CXCL9, IL10, IL18, IL2, IL5, IL7
Column: 41598_2025_Article_10929.nxml-Table_2-Exposure; 41598_2025_Article_10929.nxml-Table_3-Exposure

Paper: PMC12254337
